Paper: PMC7090472
Source: Rummagene, which extracts columns of genes from supplementary tables. Genes are given as human symbols even where the study used another organism, and not in the table's order.

Column: 12250_2015_3693_MOESM5_ESM.xls-Table_S4_lncRNA_trans_regulator-lncRNA_target_symbol
Caption: Supplementary material, approximately 236 KB
Genes (349): ABHD11, ACBD4, ACOXL, ADGRF1, ADRA1A, AFMID, AIG1, AKIP1, ANAPC11, ANKK1, ARHGEF4, ATP8B2, AUH, B3GAT3, BCAP29, BNIPL, BPNT1, BST1, BTN3A2, CAMK1D, CARD6, CASP8, CASS4, CC2D2A, CCDC122, CCDC125, CCDC142, CCDC144A, CCL28, CDC6, CDHR4, CEACAM5, CENPH, CENPK, CEP19, CEP290, CFLAR, CHEK1, CHMP4C, CLCC1, CLCN6, CLNK, CLSPN, CLYBL, COA5, CPT2, CRK, CRTAP, CRYZL1, CSAD, CSF2RA, CSNK1E, CTNS, CXCL16, CYP2B6, DAGLB, DAND5, DBR1, DENR, DIS3L, DNAH12, DNAJC22, DNASE1L3, EIF2AK2, EIF2AK4, EIF3I, ELMOD1, ENSA, ERAP2, ERN2, ERO1B, EXOC3L2, EXOSC6, FAHD1, FAM135A, FANCD2, FBLIM1, FBXL13, FBXL18, FBXO17, FBXO6, FCAR, FDXACB1, FFAR2, FKBP11, FLT1, FLT3LG, GAL3ST4, GALK1, GAMT, GBP6, GFRAL, GID4, GINS4, GLB1L, GLB1L3, GLRX3, GMFG, GNL3L, GRIK2, GSDMA, GTF2H2, GTF2H2C, GTF2IRD2, HEATR3, HERPUD2, HIF3A, HJURP, HNF1A, HOGA1, HSCB, HSD11B1L, HSD17B7, HSH2D, HSP90AA1, HTR3B, ICAM4, IFIT3, IFNAR1, IFNAR2, IFT172, IHO1, IL12RB1, IL18, ILF2, ING5, ITPKB, IYD, JAK3, JAM2, KANK2, KCNH6, KIAA1328, KIAA1614, KIAA2013, KLHL3, KLK7, KLRG1, KRABD2, L2HGDH, LAMA5, LCTL, LDHAL6A, LGALS3, LIAS, LILRA5, LLGL1, LMNTD1, LPCAT3, LRRC25, LRRC47, LRRC8B, LRTOMT, LYZ, MAGT1, MANSC1, MAP1LC3C, MCPH1, MED11, METTL6, MRI1, MRPL44, MRPL48, MTFMT, MYPN, NAA35, NAAA, NALCN, NANOG, NCAPD2, NDUFA3, NDUFB2, NDUFS2, NDUFS3, NEK2, NEXN, NFAT5, NFX1, NLRP12, NMD3, NME6, NMNAT1, NOCT, NPHS1, NSRP1, OAS3, OCIAD2, OGDH, ORC1, ORC6, OTOG, OTUD6A, PADI4, PCBD2, PCMTD2, PDE6B, PHLPP2, PIGW, PIK3C3, PIWIL2, PKD2L2, PLAC8, PODNL1, POLH, POLR1C, POLR2J2, POLR2J3, PPA2, PPARD, PPHLN1, PPID, PPIL2, PPP4R2, PRAP1, PSG5, PSPH, PTGER3, PTK2B, PTK7, QPCTL, R3HDM2, RACK1, RAP1B, RBM34, RBM48, RFC2, RMND1, RNGTT, RPL24, RPP38, RPS27L, RSPH1, S100PBP, SAA2, SCARF1, SCIN, SEC23A, SEC24D, SERAC1, SERF1A, SERF1B, SFTPB, SHOX, SHROOM1, SINHCAF, SLC12A8, SLC14A2, SLC15A1, SLC16A4, SLC19A3, SLC28A2, SLC30A5, SLC30A6, SLC35D1, SLC35D4, SLC44A4, SLC50A1, SLC66A1, SLF2, SMIM11, SNRNP35, SNX15, SP140L, SPATA21, SPECC1, SPN, SPTLC1, SSR1, ST3GAL1, STIL, SULT1C4, SV2A, SYT11, TADA3, TAF1A, TAF1L, TARS2, TBC1D32, TBCCD1, TBL2, TBX1, TBX6, TCTN2, THAP6, TIPRL, TLR10, TMC7, TMEM145, TMEM213, TMEM25, TMEM39B, TMEM41A, TMEM44, TMIGD2, TMUB2, TNFRSF13B, TNFRSF1A, TONSL, TP53, TRIM14, TRIM16, TRIM46, TRIM5, TRIM6, TRMT10B, TRMT2B, TSLIG1, TSPAN31, TTC9C, TUBD1, TXNRD2, UEVLD, UPK3BL1, USP54, UTY, VPS33A, WDR76, WFDC8, YIF1B, ZKSCAN7, ZNF157, ZNF169, ZNF215, ZNF221, ZNF253, ZNF273, ZNF283, ZNF343, ZNF347, ZNF394, ZNF426, ZNF454, ZNF483, ZNF528, ZNF595, ZNF606, ZNF665, ZNF669, ZNF677, ZNF684, ZNF69, ZNF7, ZNF724, ZNF738, ZNF785, ZNF816, ZNF843, ZNF850, ZSCAN2

Column: 12250_2015_3693_MOESM4_ESM.xls-Table_S3_lncRNA_cis_regulatory-lncRNA_target_symbol
Caption: Supplementary material, approximately 420 KB
Genes (807): AAK1, ABTB2, ACAN, ACSS3, ACTB, ACTG1, ACTL6A, ACTR10, ACTR2, ACTR3, ADA, ADAM17, ADAMTS5, ADH5, ADK, ADNP, AFMID, AGPAT4, AKAP12, AKAP13, AKIP1, AKIRIN2, AKR1E2, AKT3, ALG12, ALG8, AMMECR1L, ANAPC10, ANKHD1, ANKHD1-EIF4EBP3, ANKRD10, ANKRD33B, ANKRD36C, ANKRD44, ANKS3, ANXA2R, APLP2, ARF6, ARFRP1, ARHGAP23, ARID4A, ASCC2, ASPH, ASPSCR1, ASTN2, ATF2, ATOX1, ATP13A3, ATP2B1, ATP5F1E, ATPSCKMT, ATXN1, ATXN10, ATXN2L, ATXN3, AVIL, B4GALT5, BABAM2, BAG3, BAIAP2, BARD1, BARX1, BCAP29, BCAR3, BCAT1, BCAT2, BCL2L1, BDNF, BGN, BICC1, BIVM, BLOC1S1, BNIP2, BOK, BOLA3, BRCA1, BRD4, BSDC1, BTF3, BUD23, BUD31, C1GALT1C1, C1S, C2CD5, CACNA1C, CACUL1, CALD1, CALML4, CAMTA1, CAPZA1, CC2D1B, CCDC12, CCDC18, CCDC180, CCDC50, CCDC88B, CCM2, CCN1, CCNC, CCND3, CCNF, CCNT1, CCT5, CD27, CD59, CDADC1, CDC37L1, CDC42BPA, CDK2AP1, CDK5RAP3, CDK6, CDKN2A, CDPF1, CDRT4, CEBPB, CELF1, CELF2, CENATAC, CENPB, CENPS-CORT, CEP68, CEP83, CERK, CERS2, CHCHD1, CHD2, CHEK1, CHID1, CHST11, CIMIP2A, CKAP4, CKS2, CLASP1, CLINT1, CLPTM1L, CLUH, CMC2, CMTM8, CNOT11, COCH, COG2, COL4A2, COPA, CORO1A, CORT, COX17, CPNE1, CPNE8, CPVL, CREB3L4, CREB5, CREBZF, CRHR1, CRIP2, CROT, CTBP1, CTPS1, CTSA, CYP20A1, CYRIB, DAPL1, DBNDD2, DCAF17, DCAF6, DCAF8, DCP1A, DCTN6, DCUN1D4, DDR1, DDR2, DDX21, DDX24, DDX3X, DEPDC1B, DESI1, DHCR24, DIP2C, DIPK1B, DLGAP1, DMTF1, DNAAF5, DNAJA2, DNAJB6, DNAJC11, DNAJC14, DNAJC25, DNAJC25-GNG10, DNHD1, DNLZ, DOC2A, DPYD, DR1, DSTN, DTD1, DUSP16, DYRK1A, E2F3, ECHDC1, EDEM2, EDNRA, EEF1A1, EHD4, EIF2AK3, EIF3G, EIF3J, EIF4B, EIF4H, ELAVL2, ELFN1, ELK4, EMC3, ENC1, ENOSF1, ENOX1, EPC1, EPN2, ERAP1, ERC2, ERGIC1, ERGIC3, ERICH1, ESF1, ETF1, EVA1A, EXD3, EXOSC4, EXT1, EZH2, FABP12, FAM120A, FAM120B, FAM193A, FAM86B1, FASTKD1, FASTKD3, FAXDC2, FBL, FBXL4, FBXO17, FBXW7, FEZ2, FGF13, FLVCR1, FNDC3B, FPR3, FTH1, FYTTD1, FZD6, G3BP1, GABARAPL1, GABPB1, GABPB2, GAD1, GALNT1, GALNT2, GARNL3, GARRE1, GART, GAS2, GBF1, GCDH, GGCT, GIGYF2, GINS4, GJA9, GLG1, GLOD4, GLS, GMDS, GMEB2, GNAS, GNB1, GNPDA2, GOLGA4, GOLGA8A, GOLPH3, GOPC, GPATCH2L, GPATCH8, GPI, GPM6B, GPR155, GRB10, GRK3, GRN, GSN, GSTM4, GTF2A1, GTPBP3, H2AZ1, H2BC12, HACD3, HAX1, HCCS, HDGFL2, HDHD5, HERPUD1, HES1, HEXIM2, HEY2, HIBADH, HIGD1A, HMGB3, HMGN1, HNRNPA3, HNRNPL, HNRNPLL, HOMER3, HOXB2, HOXD3, HS3ST3B1, HSD17B14, HSPBP1, HYAL3, IBA57, IDH1, IFNGR2, IFRD2, IGF2, IGFLR1, IGSF9B, INKA2, INO80D, INO80E, INPP4A, INPP5F, INS-IGF2, INTS6, INVS, IPO13, IQCH, IRF3, ITPA, ITPR1, ITPRID2, IWS1, JAG1, JMJD1C, JUNB, JUP, KANSL1L, KAZALD1, KBTBD6, KCNJ15, KCNK15, KDM1A, KDM2A, KDM5C, KHDC1, KIAA1671, KIAA1958, KIF11, KIF13B, KIF26B, KLC1, KLF10, KLF11, KLHL7, KMT2E, KPNA1, LAMB1, LAMTOR5, LCA5, LCMT1, LEMD1, LENG8, LETMD1, LGALS8, LIMA1, LIMS1, LMAN2L, LMF1, LOXL1, LPP, LRP8, LRPAP1, LRRC8B, LRRC8C, LRRC8D, LSM14A, LUC7L3, LYRM4, LZIC, MAGI2, MAGOH, MAK16, MAMDC2, MAN1B1, MANEA, MAP3K9, MAP4K4, MAPK9, MAPKAPK5, MARVELD1, MCL1, MCM4, MCU, MECR, MED21, MEIS1, MEMO1, METTL15, METTL6, MFGE8, MFSD1, MGAT5, MID1, MIDEAS, MINPP1, MMP19, MMP25, MMRN2, MOCOS, MPC1, MRPL4, MRPS2, MSH3, MSL1, MSTO1, MT-CYB, MTERF1, MTREX, MTSS2, MVB12A, MXRA8, MYB, MYCBP, MYO3B, MYOT, N4BP1, NAB2, NACA, NACC2, NAV2, NBPF1, NBR1, NCAM1, NCK1, NCOR1, NCOR2, NDRG1, NDUFB1, NEB, NELFA, NEU3, NF2, NFE2L2, NFIA, NFIB, NIBAN2, NKTR, NMT2, NNT, NOL10, NPIPB4, NR2C2AP, NR4A1, NR6A1, NRG1, NRGN, NSMCE2, NSUN6, NT5C3A, NTHL1, NTNG2, NXPH4, ODC1, ORC6, OSER1, OXNAD1, PANK2, PAXIP1, PBX3, PCBD2, PCBP1, PCBP2, PCCA, PDCD6, PDCD6IP, PDE10A, PDE4DIP, PDE5A, PDE8A, PDS5B, PDXDC1, PEAK1, PEX2, PGAP2, PGLS, PHC2, PHF10, PHF19, PICALM, PIGA, PIGF, PIK3C2A, PIN1, PKD2L2, PLD2, PLIN2, PLXNA3, PNMT, POFUT2, POLDIP3, POLR3E, POP4, PPA1, PPDPF, PPIE, PPP1CB, PPP4R1, PRELID3B, PRKAB2, PRKAG2, PRKCH, PRKD3, PROM1, PRPF38B, PRPH, PSMA3, PSMB3, PSMC3IP, PSMD1, PSMD9, PSME3, PSMG4, PTBP3, PTMS, PTPRG, PTPRS, PTTG1IP, QKI, R3HDM2, RAB18, RAB30, RAB33B, RAB34, RAB3GAP2, RABAC1, RABL2B, RAD23B, RAD51, RAD51D, RALGAPA1, RAP1B, RAPGEF5, RASSF8, RBM12, RBM14-RBM4, RBM15, RBM3, RBM4, RBM5, RBPJ, RCHY1, RERE, RERGL, RGL4, RGS2, RHNO1, RHOF, RIF1, RIMKLB, RNASEH1, RNASEK, RNF126, RNF135, RNF146, RNF152, RNF187, RNF212, ROBO1, RPA1, RPIA, RPL31, RPL38, RPL7L1, RPRML, RPS12, RPS14, RPS18, RPS24, RPS25, RPS28, RRP12, RSBN1L, RSL1D1, RSRC2, RTL8A, RUNX1, SAC3D1, SAMD5, SAMD8, SAP30BP, SARS2, SAT1, SCIMP, SCMH1, SCNM1, SCYL3, SDCBP2, SDCCAG8, SDHAF2, SEC31A, SEMA6A, SENP5, SENP6, SEPTIN10, SEPTIN7, SERPINH1, SETD2, SETD5, SGCA, SH3D19, SHF, SHISA5, SHISA8, SIK3, SIM2, SKA2, SKIL, SLC12A2, SLC12A8, SLC13A3, SLC15A4, SLC22A31, SLC25A13, SLC25A53, SLC35E2B, SLC68A1, SLC7A7, SLC9A3, SLC9A8, SLCO5A1, SLK, SMG1, SMPD4, SMUG1, SND1, SNRNP40, SNX12, SNX33, SNX9, SOBP, SON, SOX4, SPON2, SPOPL, SPTBN1, SQSTM1, SRGAP2, SRP14, SRP54, SRSF4, SS18L1, SSBP1, SSTR5, ST6GAL1, ST8SIA4, ST8SIA5, STARD9, STIM2, STK38, STMN3, STON2, STX18, SUMF1, SVIL, SYCP2L, SYNJ2, SYNRG, SYP, SZRD1, TAC4, TACC1, TARS1, TATDN1, TAX1BP1, TBC1D1, TBC1D15, TBC1D16, TBC1D9, TBX2, TCF21, TENT2, TEX261, TEX264, TFDP1, TGFB1I1, TGFBR3L, TICAM2, TIMM23, TIMMDC1, TMA7, TMED7-TICAM2, TMEM132A, TMEM134, TMEM14B, TMEM161B, TMEM164, TMEM165, TMEM233, TNC, TNFAIP2, TNFRSF10B, TNFSF12, TNFSF12-TNFSF13, TNFSF13, TNRC18, TOMM7, TONSL, TOP1, TOR1AIP1, TOR1AIP2, TP53I13, TRAM2, TRAPPC3, TRIM2, TRIM41, TRIM52, TRIM7, TRIM73, TRMT10B, TRNT1, TSN, TSNAX, TSSK3, TTN, TVP23C, TVP23C-CDRT4, UBAC2, UBAP2L, UBE2C, UBE2F, UBE3C, UBL5, UGT2B7, UNC13A, UNC5C, UPK3B, UROD, USP40, USP42, UTP6, VASH1, VCL, VDAC1, VEGFA, VHL, VKORC1L1, VPS11, VPS35, VPS53, VPS54, VSIG10L, VTA1, WASHC4, WDR4, WWC2, XKR6, XPA, XPC, XPO1, XRN2, YKT6, YY1, ZBED3, ZBTB35, ZBTB5, ZBTB7B, ZEB1, ZEB2, ZFAND1, ZFAND5, ZMYM2, ZMYND8, ZNF124, ZNF132, ZNF138, ZNF148, ZNF155, ZNF177, ZNF254, ZNF28, ZNF287, ZNF320, ZNF345, ZNF37A, ZNF383, ZNF391, ZNF506, ZNF514, ZNF551, ZNF557, ZNF584, ZNF615, ZNF625, ZNF626, ZNF66, ZNF697, ZNF737, ZNF784, ZNF8, ZNF850, ZNF891, ZNF93, ZSWIM3
